Paper: PMC12535237
Source: Rummagene, which extracts columns of genes from supplementary tables. Genes are given as human symbols even where the study used another organism, and not in the table's order.

Column: peerj-13-20173-s006.pdf-0-Down-regulated
Genes (15): BMAL1 BMAL2 CREBBP CRY1 DHX15 HDAC3 NCOA2 NCOR1 NFIL3 NPAS2 NR1D1 NRIP1 PER1 RORA SIRT1

Column: peerj-13-20173-s006.pdf-0-Unnamed_0
Genes (13): BMAL1 BMAL2 CREBBP HDAC3 HIF1A NAMPT NCOA2 NFIL3 NPAS2 NR1D1 NRIP1 RORA SIRT1
